Source: Rummagene, which extracts columns of genes from supplementary tables. Genes are given as human symbols even where the study used another organism, and not in the table's order.

Genes (44): ALDH18A1, HPGD, TH, HMGCS2, HPD, PCCA, GALT, GMDS, PYCR1, GPD1L, FH, SPR, HIBCH, HSD17B4, ACADSB, GBE1, PAH, PHYH, MMUT, CBS, MLYCD, MMAA, ALDH7A1, GLRX5, ACADVL, TPH2, MCEE, HSD17B10, GYG1, TGM1, ADA, PTS, ACADS, FKBP14, CRYBB3, OXCT1, MTR, ENO3, PHGDH, CRPPA, MMACHC, AASS, MAT1A, ACACA
Column: 10545_2016_Article_9923.nxml--Target_name_and_description
Caption: associated with inborn errors of metabolism (IEMs) (Kang and Stevens 2009; Yue and Oppermann 20**1**)  Crystal structures of metabolic enzymes that are associated with inborn errors of metabolism, as determined by the SGC Oxford group of Metabolic and Rare Diseases and deposited in the public domain. Unless specified otherwise, all structures listed are of human proteinsAASSACACAACADSACADSBACADVLADAALDH7A1CBSCRYBB3ENO3FHFKBP14GALTGBE1GLRX5GMDSGPD1LGYG1HIBCHHMGCS2HPDHPGDHSD17B10HSD17B4ISPDMAT1A1MCCC1-MCCC2MCEEMLYCDMMAAMMACHC2MMADHC1MOCS2A-MOCS2BMOCS2BMTRMUTOXCT1PAHPCCAPHGDHPHYHPTSPYCR1PYCSSNX14BSPRTGM1THTPH2

Paper: PMC4920855
